Paper: PMC7572527
Gene lists read by software from the paper's tables and supplementary files (Rummagene). Names were converted to human gene symbols, whatever the organism studied; row order is not kept.

Column: NIHMS1589521-supplement-1589521_SourceDataTableFig1.xlsx-Figure_1c_Tab1_full_data-GENE
Caption: average probe-modified peptide ratios. The individual replicate values and total datasets are shown in **Source Data Tables**
Genes (1756): PDP1, CDK5RAP2, ABT1, SPOCK1, SMARCC2, PALM2AKAP2, LY86, DISP2, RANBP1, HK2, CECR2, ANLN, TNS4, ATG4A, LRP5, DNM2, GOLGA7, MARS2, RYR2, C12orf75, TTC4, BICD2, ELP3, PLP2, LSM11, CDKAL1, GMPS, SIRT5, STX5, POLD2, TRIM33, DENND5B, TARS1, MGST1, GALE, HCCS, FBXO39, TRMT1, METTL22, SNX8, PKM, SPAG5, ERCC3, RPL34, VRK1, TGM2, TELO2, IL1RAPL2, TNFRSF17, NME1, RAB27B, PRKDC, RALGAPA2, PSMG4, PEG3, NTN3, UBR7, RPS5, ASF1B, RNF144A, RELA, PPP6C, SLFN14, GCDH, ITPR3, NLRP4, TAF7, STOML2, PXYLP1, ZNF521, MFHAS1, SYBU, REXO1, LGALS1, ADSL, ATG4C, PPIA, EIF4A2, NSD1, METTL4, RPS2, PGPEP1, PGP, PNPLA6, RNF115, HSDL1, PFKP, RAD51C, SLC4A1AP, ADAMTS15, PITPNB, WDR59, HERC4, PC, CFL1, ADAMTSL3, MPV17L2, DEFB135, SUZ12, GDPD4, ELP1, EIF2B3, ZFP36L2, CISH, MEGF6, ALDH9A1, RRAGC, HSPA9, STIP1, CLEC7A, EXT1, NEDD1, PRR29, EIF3D, BTBD10, GRIN2D, GAR1, HMCN2, NCOA7, LMF2, CUL7, EDN3, RPUSD2, ACTR10, GEMIN7, NUDC, PARD3B, ABCF3, DUSP12, LPP, LRRC61, ALDH5A1, HAUS8, RAD50, FRMPD2, EEF1G, NHERF2, PAFAH2, HDHD5, THBS1, CAST, TNXB, PSMD14, PHF10, H3C15, USP10, MAPKAPK3, TRIP12, FNBP1, FAM120A, UBE3A, CCR6, ECEL1, TCHH, ELP2, TXN2, LAMTOR4, GPX1, KRT32, D2HGDH, PLXNA2, DNM1L, ABCA9, ASTN2, COPB1, NUMB, YWHAH, PGAM1, ARFGAP3, TXNRD1, LRP2, ARAP1, CFAP91, SEC24B, PECAM1, UPP1, NBN, KANK2, RTKN2, IDH1, HPRT1, WDR1, GANAB, ANGPT2, CD2AP, ERI3, NR3C1, ACTR3, ERF, CLP1, RBAK, NIT1, SMG9, FAM120B, UBQLN3, CAPN1, DUSP28, CLIC1, HGH1, GEMIN4, UGP2, TUBB3, ATP5F1A, PENK, GOLGA6L2, NCKAP5L, CRBN, CYRIB, RNF114, DOCK6, GCLM, CARS1, IFIT5, NUP93, NOL3, THADA, MRPS30, RPE, PKD1L3, LIN7C, IFRD2, COLGALT2, FLNA, SERBP1, EIF3I, DHRS7, RCCD1, PTPN11, TRMT112, PPP6R1, RPS6KA3, PSME4, DECR2, GAPDHS, GRM7, POTEE, ELF2, DGKH, TOPBP1, ZBED11, VARS1, SNRNP40, ACBD6, FLNC, NUDT12, SHARPIN, VDAC2, MED13, PHACTR4, JAK2, ZNF236, TTLL9, DCXR, IFIT3, ANAPC5, POGLUT3, SEMA4D, POLR1G, IRS1, PPP1R10, HPGD, PSMC2, HJURP, DCTPP1, APP, TSR2, TRMT2A, TNPO2, NCAPG, SH3GL1, SUCLG2, CSTF2T, ISLR, METAP2, GIT1, BAMBI, TNPO1, TUBGCP6, OTUB1, AFG2A, HSDL2, BTF3, SYAP1, NR2C2AP, PNKP, FUBP3, ERC1, PTBP1, TLR6, PBK, TYMS, DDX54, CSMD1, ESYT2, UBAP2, WDR45B, ZFYVE16, ADAM12, IRGQ, WARS1, BRCC3, HEXD, CCDC50, COBL, GLRX3, FBXO30, SSC5D, TACC2, CLPSL2, USP16, NUSAP1, FTSJ1, EIF2B4, KPNA2, TCERG1, NIT2, OSTC, RBPJ, CSK, VAC14, MAVS, NGFR, RNF186, PAPSS1, UBE2O, ANXA11, CFAP54, PARP4, RAD1, PKN2, PRRC2C, ZNF786, RNH1, YWHAG, CEP55, DESI1, PRKAA1, NXPH4, CLSPN, DCPS, TBC1D24, ACOX1, COX6B1, NUP205, BACH2, SERGEF, ZNF346, FGD5, LIMCH1, LAP3, MCRIP1, USP42, BLMH, FOXA2, FRAS1, PRDX5, DCLRE1B, ARF5, FCER2, LRRC14, EDN1, ADD1, PLCB1, WNT6, ZNF891, ATP6V0A2, HDAC4, ANXA7, DCTN2, PLPPR2, CFAP161, TUBB6, PSMC4, HSP90AB1, TUBB8, CSMD3, B4GALT1, PRDM8, CACUL1, GUCY1B1, TSR1, KRT79, KPNA1, CASP8, AUP1, IPO5, ADAMTS20, TAS1R2, ANKIB1, LSM12, ST7, ITGB4, ADAMTS2, UBE2M, HEATR9, EPRS1, UBXN4, MYO1H, APOOL, BANP, AURKA, HAUS5, OGA, KEAP1, HDAC9, KLRG2, TIGAR, MDN1, TECTA, ACADSB, RCC2, ANK2, SAMHD1, ACSL3, ASCC3, TMPO, TTC1, INSIG2, ARHGAP29, COPS7A, NSA2, IARS1, GCLC, FCRL3, CKAP4, DPYSL2, INF2, PSMB5, WASHC4, FABP5, CCT3, CD6, COG1, HSPH1, TNFRSF10D, PDIA6, TK1, TBC1D23, KANK3, UBE2R2, UBAC2, SH2B3, PAWR, GLYR1, RPS4X, TMEM176B, RETREG3, VCL, PLEKHF2, ZBTB26, ZNF737, RAC2, BIRC6, EHD1, ZNF266, SLC12A2, SNW1, NOL11, COXFA4, CISD2, MTMR7, TEDDM1, PDE10A, NUDT16L1, ANXA1, SLX9, SENP3, TXN, PDCD4, PSMF1, IDH2, EPG5, SIGLEC1, CIAO1, PSMD9, PEF1, LAS1L, AKNAD1, SIGLEC6, ZW10, MAP2K4, CPPED1, ARHGAP6, SEC31B, TBCD, HNRNPUL2, MAT2A, SMTN, ARL5B, NPLOC4, AKAP17A, NUMA1, EEF1A2, MCAT, MLX, ATAD1, UCHL3, NDUFA9, ARHGAP21, CAPZB, WIPI2, PCNA, RFC2, STRBP, PGGT1B, OLA1, MINDY3, DYNC2I2, VAPA, STAMBP, TUBB1, PXN, RPS21, TIPRL, MUC2, LARP4, TRUB1, ETNK2, ARPC4, RALGAPB, GPN3, WAC, ZFHX3, GLTP, SH3PXD2A, INPPL1, MIF, GGA3, HDLBP, EEF1B2, MYO18A, NIFK, SEC16A, NR0B1, PURB, BCAR3, HNRNPA3, VPS28, VAV1, ANGEL1, TSN, UBOX5, HOXC12, TRPC4AP, CACNA1G, TSLIG3B, USH2A, NEK6, ACE, MSH6, PATE1, RNF183, SMPD1, ACAT2, UBE2S, PSMA1, OTULINL, LRRFIP1, MVB12A, PTOV1, ADAMTS5, PGM2, NOTCH2, WASF2, YWHAB, SOAT1, OTOG, CTNNA1, ERO1A, MACF1, CWF19L1, PPM1G, COMP, VIM, INMT, DYNC1LI1, BSDC1, TMEM209, DHX30, AKAP8L, TRAP1, NOSIP, ARFGAP1, ARID5B, ERRFI1, HS1BP3, HAT1, SPRYD3, EFL1, CEP97, DDA1, KIF24, OCIAD2, ABCF2, MMAB, NAP1L1, FILIP1, TXLNG, PTPN13, WIPI1, ENPP2, AHNAK, DENND4B, PAN2, TMX4, AKAP8, GAPDH, TANC2, GZMA, TSC22D2, TAX1BP1, CAP2, MSN, PDS5A, HUS1, RBM38, PRKRA, CCN2, RAB15, SEC13, FBXL13, UBR2, EDC3, TP53I3, SNRPA1, CCT7, NTN4, TP73, PAXX, CASZ1, LSM14A, RNF25, GMEB2, POR, UROD, CPT1A, PPFIBP1, USP19, SIGLEC8, CD47, GPR149, VPS26C, DDX17, LRRC45, DNMBP, CRTC1, ATAD3A, ZNF142, STAU1, CCL5, CCND1, OGT, AGMAT, SPATA20, MPP1, RPL14, CCL14, CCN1, THOP1, GEMIN2, S100A4, UNC119B, APOH, FAM241A, DYNC1H1, NAA15, PARP1, CDK8, STAMBPL1, POGLUT1, CFLAR, DNAH14, COCH, NCAPH, ELP4, PRKCI, PARG, PPFIA2, PRSS48, MMS19, RPL17, PARK7, LRRC1, RAN, ME2, RPLP1, ADAMTS12, DOC2B, SELE, YWHAZ, TMCO6, CHRAC1, RAB18, CTTN, SFN, ANKRD40, MEGF8, BZW1, NDRG3, MAP2K7, ANAPC16, CRTC2, ARL3, THSD4, ZNF354A, MDH1, CCT5, CAD, DTX4, RIMOC1, RTN4, COL4A5, TLN1, ILK, BABAM1, RASGRF2, DCST1, KCP, UNC13D, MAGI3, LUM, ZNF160, RPN1, OTOF, RIOK3, UBE2G2, SMS, PPP1R14B, MAPRE1, GLIPR1L2, REV3L, MRPS6, RPS8, PAFAH1B3, UGT1A3, OSBPL3, CEP78, CPSF6, MEPCE, HNRNPF, KHDRBS1, CCT2, C6orf15, PHAX, STAT1, MINPP1, ACOXL, ZNF408, UBE4A, TXNDC17, CSNK1A1, NTMT1, TRIM44, MAP1B, RICTOR, PRDX4, SCRN1, GDNF, SMARCA2, ATP2A2, GSTCD, GSDME, C10orf88, MYO1B, GLRX5, HSPA4, COPS8, CMPK1, RPL10, NAE1, TARBP1, TUBA8, SLIT3, GPRASP1, NMT2, ATG9A, NFIB, IFIT1, ORC6, LIMD1, NARF, NUP98, ACTN4, DCTN4, FN1, NIBAN2, MAP4, FGD1, NAA30, NKAIN1, LSM14B, OSBP2, PSME2, PPA1, XPO7, VPS18, PPP2R1A, CNOT2, CTCFL, EPGN, NFKB2, RPS3, THOC6, NUBP1, CMTM7, PRPF4, GNB1L, PDIA3, C2CD4B, DAB1, ZNF541, SPART, NOP56, C1R, UGDH, CYP19A1, HBD, HSPA8, RPS11, DCK, CPNE3, ENO1, FBN3, FOXN4, IL20RB, SMAP2, STARD4, ESD, STRIP1, FHOD1, BLOC1S6, WRNIP1, PPAN, GSTO2, DDX20, FLVCR1, RYR3, MYL6, LARP4B, TDRD9, CAP1, TBC1D17, ZFAND1, SRPRA, PRDX6, BMPER, TSLIG2, CBX3, PPP6R3, ETS1, SEC23IP, SEC24C, CAPN5, CFAP100, STAT3, ADH4, SVEP1, PGF, ZNRF3, MTMR14, LPCAT1, GREB1L, TRIM25, NRBF2, C9orf78, DCAF8L1, VPS13C, HEATR5A, GDI2, PAF1, ZNF226, AJUBA, MAPK8, OGFR, DISP3, ZNF568, TRAPPC1, ARHGAP35, NIBAN1, PPP4R1, PPME1, ZNF747, PEG10, CAND1, GPA33, EEF1A1, MYCBP2, FLNB, RIOK2, WDR27, STK10, CFAP47, MROH5, ACD, CHTF18, TFCP2, VEGFC, HCFC1, GZMH, FAN1, KCNIP2, CNOT4, SQSTM1, ZC3H14, ACTN1, GABBR1, RPAIN, PGM2L1, MID1IP1, RPP30, GPX4, TOP3A, CD2BP2, GTF2I, CDKN3, PPAT, GNE, STK25, ADAMTSL5, XRCC5, TRAPPC13, PSMB2, DENND6A, MITF, TOM1, DBN1, CCT4, AAK1, PPCDC, MSTO1, NOMO3, PFKFB3, ALG11, VMA22, CDC42EP3, ANKRD17, DGKQ, RIGI, BRIP1, MECR, NPM3, NFATC2IP, CORO1C, PRPF38B, IPO4, STARD6, PSMA4, IPO9, ANP32E, USP5, NHLRC2, PSTPIP2, BPTF, WFDC1, RABEPK, LMAN1L, UNC79, YIPF4, CLUH, ECHS1, IRF2BP1, VPS13D, AKAP10, HNRNPH1, VAT1, GALK1, NME3, ETHE1, DNMT1, TUBAL3, MTA3, NCAPD2, LY96, UMOD, TMPRSS3, PIN1, UBAP1, ABCA4, RPS3A, ZNF530, FARSB, TYMP, C4orf36, B3GALNT2, TEPSIN, CDYL, DTYMK, RPS23, MAP2K2, TTI1, RAF1, SFRP5, PRMT1, HARS2, AFF2, TMEM95, ZNF839, SNAP91, SCP2, TRIM47, ACTB, SLC44A4, GID4, EIF4ENIF1, PAPSS2, RAPH1, TRMT1L, SPAG9, MASTL, PTGES3, XPO1, PFKM, RPLP0, TREML4, VBP1, LNPEP, ENTR1, LEMD2, LOC102724159, MUC19, NAMPT, RGCC, TBC1D15, PLCE1, PDCD2L, GSTP1, ZSWIM5, HSPA4L, PLEKHG1, KIFBP, ATOX1, MAP3K13, UBA3, CCAR2, CHMP7, DDX11, PGD, NANP, HSPD1, DMRT1, MET, IFI30, PHKB, ACOT11, ZNF512B, ARHGAP1, MRPL19, FHL2, MIEN1, PRDM11, STK24, DBNDD2, MUC3B, TUBB2B, VEZT, NOP58, VDAC3, ELAC2, SIVA1, ATAD3B, TBL2, TLE4, ZNF793, MAP2K1, SP100, B3GNT6, FBL, RPA2, FPGS, MAP7D3, KLHDC3, POLR2A, OTUD6B, AIMP2, RPTOR, DCTN1, ZC3HAV1, TPM4, SPATS2L, MIOX, GTPBP4, TRAPPC5, EPS8L2, DYNC1LI2, TNS3, POT1, PHGDH, MGLL, SPATA2L, LRP1B, SMNDC1, MON1B, TRIP4, ZC3HC1, KLHDC8A, EIF6, CCDC178, HNRNPK, DVL2, GART, ARL6IP6, ALDH6A1, ISG15, ZFTRAF1, EXOSC7, MBD3, FAM221A, DDX5, AHR, PYGL, SART1, FARSA, RTN3, CIAO2B, SHMT1, CDK17, PSAP, PUM1, YWHAQ, CFH, PDE12, ZNRD2, SETD5, MED15, CAPN2, METTL9, TWF2, ACAT1, HSD17B10, GRK6, KCTD5, ARL1, EXOSC3, PPIL1, SP1, AFG2B, TUBA4A, PKP3, SEC22A, VGLL2, METTL2A, IGFBP4, ZCCHC8, P2RX2, MAGI2, RAB31, TAT, ELF5, HDC, PROKR1, SEC24A, MRPS18C, TTC12, TFG, TAP2, GRHPR, GEMIN6, THSD7A, SPC25, COPZ1, DNAJC10, DUS4L, KIF20B, PDIA4, GNAI2, KDM4E, ATG3, CPSF3, JUN, L3MBTL4, WNK2, REPIN1, PRDX3, CHAC2, PLEC, XIRP1, PSMD2, TICRR, SF1, NOC2L, SH2D5, DNAH1, TPI1, ZNF256, ANAPC7, SEMA4C, HSP90AA1, SETD1A, EPCIP, ADGRF5, ECI2, GMPR2, EXOSC10, TUBA1C, CCT8, ANKRD13A, HPCAL1, RPL4, RB1, C19orf81, ZCWPW2, TRIO, GSK3B, CNP, PRKAR2A, UBE2I, CBL, EHD4, TXNDC8, DSTN, APOBEC3C, MAP7D1, HNRNPU, CHMP5, NSMCE3, EIF2S3, ATG4B, DPH6, HMOX2, PCBP1, FKBP9, VASP, AIRE, DDX59, CYB561D1, EGFR, KLHDC4, SH3RF1, PLCL2, FXR2, NPC1, NUP214, BNIP2, DARS1, CARHSP1, MAPRE3, CUL9, AMPD2, GALNT1, ACBD3, ALDOA, ARHGEF1, GSDMD, NPEPL1, SLBP, PDLIM5, RNF17, ATXN2, PFKFB2, MAPKAPK2, ADK, YRDC, GPHN, GSR, MED8, TACC1, UTP18, PPP4R2, MED25, WNT8A, TMEM94, PSMC6, PKD1L2, CCDC9B, F8A1, FARP2, ACOT9, SUCLA2, NEDD4L, SLC27A6, PRKAR1A, RSBN1L, XPO5, NLRP1, NONO, TARDBP, POLD3, LANCL2, ACLY, FOXK1, DBNL, STN1, EIF3B, TMPRSS4, IMPDH2, NUDCD1, PSMD3, NADK, PYGM, TJAP1, NCK1, CPNE1, ZNF598, PRPS2, FADD, CDK6, REXO4, ZNF112, NTPCR, TRIP6, DYNLL1, PTEN, LPXN, NT5DC1, GSPT1, PAICS, HNRNPL, TMOD3, LAMTOR5, TAGLN2, COL4A3, DLGAP5, MAP1A, ANXA2, AXL, FTO, RAB5C, A4GNT, C8orf33, GFRAL, APOBEC3B, PPIL6, CEACAM20, POP1, CLEC2D, RTRAF, YWHAE, TEKT1, WDR48, SORL1, LPIN1, PLB1, CRLF3, TSEN15, PCDHB1, SLC25A3, CSRP2, TPSD1, CAPG, FLII, CELSR3, CERS5, FMNL1, TTLL12, DOK1, RPL37, ITPA, ASB1, BOP1, CAPN10, RBL2, SNX6, C3orf38, DLGAP4, WAPL, RHOT1, BCL10, DFFA, ZER1, LILRB4, OR2C1, BKGD, GSTZ1, BAK1, STK33, RPL30, TKT, EIF3G, KPNB1, LARS1, GFUS, CPTP, EIF3L, STRAP, PSMG1, NUBP2, S100A11, PHF5A, TM2D3, DTWD1, RGR, FXR1, COMMD6, PEPD, C1orf174, OR2T10, RPP25L, DGKZ, RNPEP, SMYD3, TCP1, ASPH, ADAMTS18, CAMK1, SLK, GAMT, NUP35, SMAD3, WFS1, PON3, NPC2, DDX41, PCARE, KMT2C, SHCBP1, PGLS, CEBPB, PRPF31, NUDCD2, EEF2, FNBP1L, BAG3, CNBP, NEDD4, ITPK1, PRSS21, LMNA, TRIM10, MAP1S, TENM1, ARFRP1, RPL7L1, GHDC, GSTO1, SRP68, DPYSL3, ATXN7, H3C1, PYCR3, RPS6, STK31, EPS15, GALNT6, DUSP4, GOT1L1, NR2F2, TG, CLIC5, EIF3M, GLRX, TBCB, KPNA3, SCN2A, OR2K2, NTNG2, CFDP1, LDHB, PES1, TECPR1, SYNE4, RPL27A, LDHA, SMCR8, PQBP1, APEH, FAM171A1, RFC3, GOPC, HSPBP1, TGM4, MAP2K3, BLM, RAB3GAP1, TES, RPL32, GMPPA, ENTPD3, SUSD2, CORO1B, PRMT5, ACOT7, SNU13, CDK2, CHKA, IFI16, ZBTB11, FAM204A, DUT, SIRPB1, UBASH3B, SLC17A9, G6PC3, CTNND1, FBLN1, LTA4H, PYGB, PSMG2, IRF2BPL, CSRP1, FRMD1, TUBB2A, NIPAL3, KRI1, CCDC81, FASN, RAB3GAP2, SLC24A3, DOCK4, CCNE2, BRAT1, IPO7, TBC1D13, SNRPE, ZFP36L1, ZNF772, ADI1, RCL1, SEC63, LRWD1, PHF13, KCTD12, EFEMP1, PABPC4, UBE2L6, PLD3, NDC1, PLIN3, RACK1, MGME1, ATP13A1, THEM6, LTBP3, EHBP1L1, ZWINT, AFF1, WDFY3, NDC80, FGF7, NASP, C8orf82, GIGYF2, RUFY1, SLC7A1, MSRB2, MRPL14, ITPRID2, FAM168B, RPL24, ARF6, OBSCN, LMLN, TNFRSF21, AHCY, DPH2, IL22RA2, ADAT3, AOX1, VPS4A, PREP, PAIP2, DCAF13, DCTD, SCNN1G, ELOB, RARS1, GCN1, NUP62, BAG5, PPIP5K2, KCNIP3, TXLNA, WDR77, PABPC1L, AKAP13, GRSF1, MTHFD1L, DDX50, RBBP7, ARF4, TTPAL, WHRN, FGGY, USO1, SAMD14, INPP5K, INTS13, EEF1D, CAPNS1, RUVBL1, COG3, ESYT1, RAI1, RPL23, ABCD3, MYC, EIF4A1, ACAP3, COL15A1, ATXN7L3B, COMT, ADAMTSL4, CDK19, CNN2, AAMDC, CLIC4, CRYZL1, RRM1, PPM1F, NSUN2, SLIT2, ETFB, TNK2, BCAS2, ID1, HIBCH, ITM2B, KIF2B, TKTL1, PANK1, IDE, ATIC, SARDH, RTP5, CILP, RPP25, SLC51A, ENOSF1, MVD, PDPR, H3-7, RLF, EEFSEC, ARPC2, NHP2, DNPEP, MEAK7, FAAP20, FZD10, TOMM34, ETFDH, MCM6, FBH1, RFLNA, MRPS5, KIF26A, COPS2, ZNF804B, SUGT1, NOS1AP, OR6F1, USPL1, KNSTRN, DIAPH1, UBA2, IAH1, MCMBP, NCOA6, SPOPL, KPNA4, XKR7, DYNC2H1, C2CD2L, PTPRC, ERP44, EGF, TMEM9, SYNRG, TACC3, CENPF, ISOC2, JAKMIP3, CSGALNACT2, PRUNE1, ABCE1, LY75, PKLR, ALAD, CPZ, PLS3, HK1, SKP1, ZNF407, CCNDBP1, GMPPB, NDRG1, LARP1, HEXIM1, OR2G6, MYD88, GFPT1, TBC1D21, SRP9, OLAH, EFHD2, PTGFRN, ARHGAP30, WWTR1, PCBP2, NRXN2, SYNM, NUF2, SART3, PCDHA3, AFP, ALDH7A1, CNN3, CHCHD2, OR14K1, EPN1, ACSS2, NLRP6, TCP11L2, NRK, RPL11, ANO10, PSME3, EIF4G1, MOCOS, CTC1, HDAC2, NCBP1, GTF2A2, SRPK1, IL18, AAMP, RNF113A, RBMXL1, PCK2, PLAUR, DAXX, KIF5B, ZNF214, TP53BP1, WHAMM, CLEC4D, MGAT2, PPP1R3D, UBA6, ATXN10, TP53, HNMT, ZNF354B, ZNF195, GRWD1, SEPHS1, PPP2R2A, RREB1, KDM5A, SPTAN1, PSMA7, GLDC, INSC, NFIA, MMP8, APIP, PFAS, DIS3, AMER2, MACROD1, AGAP3, GTF3C2, SLC22A14, ZNF469, GLOD4, PGM3, MIS18A

Column: NIHMS1589521-supplement-1589521_SourceDataTableFig3.xlsx-Figure_3a_3b_glue_hits-Unnamed_0
Caption: and then subjected to proteomic analysis. Raw and analyzed proteomic analysis is shown in **Source Data Tables**
Genes (341): HK2, IRF2BP1, CCT4, PSMD9, TXNRD1, PRPF8, ARHGEF2, ELP1, NCAPD2, RPL36, USP15, NOP58, FASN, RPL10, PRPF6, CCT7, RPL34, MTA2, RPS8, SYMPK, HNRNPF, RBM5, CUL4B, CDC73, RPL27, SART3, DHX15, SND1, LRRC41, NELFB, OGA, PSMA6, RPS14, RPL9, YBX1, SPANXB1, GTF2I, CDKN2AIP, DNAJB6, PCBP1, YWHAB, CACYBP, ACOT7, ILF2, RECQL5, EIF3A, EXOSC6, H1-3, KIF4A, KIFC1, CSTF2, TP53, MYL12A, TXNL1, SMTN, RPS12, RPL19, EIF3CL, XRCC6, USP28, PFKP, TCP1, RB1, TNPO1, MAP1S, CCT8, BOP1, FOSL1, SETD2, HNRNPA3, TRIM28, DIS3, NFKB2, VCPIP1, NSUN2, RPS5, MAVS, PSMD3, TUBB2A, SUPT5H, CLIC4, ZNF638, MSH6, RPL18A, CLUH, MSH2, DDB1, CEBPB, TBC1D2, EIF3I, RANBP9, ECPAS, MED17, EEF2, RBBP4, RPS2, DNMBP, KDM3B, RPL18, BCLAF1, LRBA, ASNS, COPB2, DUS3L, EIF4B, DNAJC9, DHX9, GFPT1, NAMPT, LPP, LMNA, CCT6A, EPRS1, GTF2B, SCML2, HNRNPU, GTF3C4, ZC3H11A, AIP, MYOF, YARS1, SLAIN2, RPA1, RPS9, RPL24, SRSF7, ERCC6L, FOXK1, PHLDA2, YBX3, SMC1A, ACLY, RPS3A, PGLS, NCAPH, SDE2, TBC1D4, HNRNPH1, PSMD7, DNAJB1, H3-7, PPM1G, EIF1AD, MYL6, AKAP8L, MAP4, PSMB1, RPS4X, PSMD8, TAF1C, RCC2, TRMT1, SF3B3, RPL7, PDS5A, KHDRBS1, CCAR2, COPB1, ARCN1, MYH9, HMGB1, ILKAP, RPL6, TOMM34, SF3B2, NACC1, SF3A1, BAG3, SSRP1, PML, ARMC6, XPO5, GCN1, HDAC1, HNRNPC, DDX20, PSMC5, UBR7, RPL12, XRN2, IRAK1, SRP14, RPL4, STAT3, RPL13A, SF3B1, EIF5, RPL7A, SMARCA4, DDX24, TAF1B, SKP1, WRNIP1, XPO1, ACO1, PSMC1, HYOU1, MATR3, OGT, SF3B6, NONO, NUMA1, RAD23B, ZNF469, RTF2, ZC3H14, MED15, PCMT1, RPS11, ANLN, ARHGAP29, BABAM1, ATP6V1A, RBM17, HDLBP, TPP2, MAFF, ARHGEF1, DYNC1I2, EFTUD2, HEXIM1, SMCHD1, RPS13, ARNT, LIG3, PRPS1, EML4, THUMPD1, IMPDH2, USP11, NCAPG, KPNB1, PRKDC, MAGED2, CLIC1, IPO7, SNRNP70, MAP7D3, PSMC2, HTATSF1, RBMX, GLRX3, OBSL1, H2BC15, OGFR, RBM10, IQGAP1, RBM22, PLIN3, ZYX, AARS1, THBS1, ZNF185, FRMD6, NUDC, THRAP3, GART, KIF5B, SMC3, KLC2, TAF7, PSMD1, SRRM2, SPTAN1, DPYSL2, S100A6, CIAPIN1, TMPO, RANGAP1, SNW1, GRWD1, HNRNPUL1, CSE1L, ACTL6A, SFPQ, PPP4R2, DDX17, HNRNPA0, WIZ, U2SURP, RNH1, CCT3, USP9X, SRSF3, RPL14, PBDC1, SYNCRIP, RBBP7, PRDX4, CCT2, KHSRP, GATAD2B, KTN1, PSMC3, ZNHIT6, RNF130, LAP3, MACF1, RPL28, CNN2, CTNND1, PSMA5, ZC3H15, HUWE1, RPS25, DDX5, PSMA7, CHCHD2, TLN1, SRRT, DOCK7, SMC2, TARDBP, PAPSS2, HP1BP3, RRP12, PELO, PPP2R1A, ELOC, STK38, SPTBN1, SMC4, EIF2S2, PSMB6, RARS1, FEN1, PRPF19, KPNA2, APIP, RPL3, STAU1, HCFC1, NASP, RPL15, TPM4, RPLP0, HNRNPL, SPR, PSMD2, SUZ12, XRCC5
